Paper: PMC11232103 (part 2 of 2)
Gene lists read by software from the paper's tables and supplementary files (Rummagene). Names were converted to human gene symbols, whatever the organism studied; row order is not kept.

Column: pr4c00103_si_002.xlsx-S6_Acute_vs_Chronic-Unnamed_2
Genes (1892): NBEA, ATRN, AZGP1, OMG, TUBA1A, CSRP1, STUB1, GPX6, PEA15, STX7, GBE1, OSBP, CPN2, RPS3, PCDH9, DIRAS2, STAM, KIAA1549L, SLC44A1, HSPA1B, TTYH1, VSIG4, COL6A3, KCTD12, PACSIN1, LMNA, NAPRT, RAB35, DES, BRSK2, PRKAR2B, PAM, EHD3, IQGAP1, FUS, CAP2, SLC17A7, ALS2, AP2A2, CLTA, EPB41L1, NAGK, COPS6, MATR3, RAD23B, EPN1, APEX1, HLA-A, CDH1, MPST, AHSA1, NSFL1C, HINT1, SERPINB9, ETFB, ATP6V0C, SRI, BAIAP2, GPM6B, NBL1, NDRG2, IARS1, TRAP1, PLS3, TFRC, SV2A, RAB14, CHGA, MFAP4, RAB8A, ELAVL1, EEF1D, TMEM65, VAT1L, TSN, DLD, CSF1R, NPEPPS, SERPINA6, CLTB, HYOU1, MAG, NPTX1, OMD, ATP6V1G2, KRT1, SEMA3G, CFB, GATD3, UBE2L3, ARHGDIB, SPTBN2, AK4, MFN2, FBLN1, ARPC1A, ATXN10, MAPK3, LTBP4, CFP, ADAM22, ITIH2, MGST3, B3GALNT1, EPB41, CCT6A, TIMP1, VASN, LAMP2, CPLX2, TLN1, ATP5F1D, NDUFB10, WBP2, COL18A1, YWHAE, PFDN6, H2AX, EIF4A3, MAN1A1, APOE, CALB2, TYRO3, NEGR1, CTPS1, MBLAC2, LUM, RTRAF, MYH7, HP1BP3, PIP5K1C, ABCE1, PDCD5, SCN2B, PURA, GSK3B, DLAT, EZR, CSF1, PHYHD1, SNCB, PEPD, CADPS, MPP1, SEPTIN2, PSMC1, SRSF3, TOLLIP, FRRS1L, CFH, ACTN3, CTSB, HBA1, RPL18, COL1A2, ARF6, SLC2A1, CYFIP2, CRK, PCBD1, HSPD1, SERPINB6, RPS2, RAP1GDS1, PPP2R1A, EEF1G, DPYSL4, VSTM2A, TARDBP, PAK1, SNRPD2, LGALS1, DUT, SHANK1, MAPRE3, GNAQ, SHISA6, CYCS, SPR, SNCG, CRAT, UBE2M, TXNRD2, SUCLG1, ACTR3, ME3, PFN2, SAA1, HSPA12A, RGMB, MPC2, PPP1R1B, TUBB4B, MYH2, PSMD12, HSPA4, ENO2, MAP1A, ETFA, C1QA, TBCD, CSNK2A1, SDHB, PDHB, OXSR1, INPP5D, TCP1, CORO1B, PSMD13, OLFML3, ATP1A2, DST, BLVRB, CRMP1, RNH1, RUVBL1, HEBP1, ZFR, CLYBL, MYL11, FMOD, TUBB2B, MYH8, MYL6, DNM1L, C1R, GABBR2, NAPG, MOG, UQCRC1, SORCS1, AP2A1, PRDX5, PHYHIP, RPL23, SOD2, SLC25A3, NCKAP1, BASP1, AKR7L, ASRGL1, FXYD1, B3GNT3, EIF5, SDHA, QDPR, THY1, ARL6IP5, DYNLL1, NUCKS1, SLC1A4, MT-ND1, ITPR3, SCG3, REG3G, PRKCB, SMPDL3A, SEC14L2, FAHD2A, SERPING1, MB, NDUFB9, CSTB, FTO, NHLRC2, RPL17, CXADR, ATP6V1G1, XPO1, GALK1, DDX17, EIF2S1, CNTN6, LCAT, CIRBP, COX6C, GSTM3, GART, ARF4, RPL23A, VDAC2, LIPH, RAB23, APLP2, PGD, ADGRB2, FSTL5, TPPP, CORO2B, ATP1B2, NDUFA7, SGCE, FTH1, HNRNPF, RIMS1, DEK, LGALSL, F9, RPS8, DNM2, HADHA, GLRX5, MMP2, NCDN, RPS15A, UCHL3, SERPINC1, ATP6AP1, RPS6, GNAI3, PA2G4, CKMT1A, CGREF1, ARF3, CAB39, GNAS, MYL9, HRAS, KRT24, SHMT1, AP1B1, MYL1, RTN3, CACYBP, PDIA3, NEFL, LTBP1, PIP4K2C, ACTR1A, THOP1, RAB6B, HSD17B12, DPYSL2, ELN, DSTN, AGO2, LAMB2, HMGB2, PSMA7, DYNC1LI1, KLC1, UBE2K, CCL14, PPP2R2A, HADHB, NEFM, AGPAT1, PYGL, GLIPR2, EPS15L1, GFRA2, LHPP, BPNT1, HPX, SERPINA4, INPP5A, FYN, FGFR1, SLC4A1, NCAN, NTRK3, CNDP2, HIBCH, BPHL, SLC8A2, SERPINI2, SYT12, VTN, RAB8B, RAB5C, CD81, PEBP1, MSRA, SCAMP1, TOMM70, DCPH1, POMGNT1, ECM1, UGP2, ALDH16A1, KHDRBS1, ATP6V1E1, PRKACA, HNRNPH1, LDHA, IPO5, C8B, PZP, PRPS1, NCAM1, HPR, TGM2, CLSTN1, PRKAR1A, SYT1, NDUFB4, ERP29, COX4I1, C6, FSCN1, AQP1, FLOT1, IL6ST, PIR, HNRNPUL2, IST1, STX1A, RPS10, ALOX15, APOD, CTSV, SDF4, EIF4A1, TXNL1, RARRES1, SH3GL3, GLRX, EARS2, AGA, MAT2B, TTLL12, RPL15, GDAP1, SV2B, SART3, GPX4, ASPH, CAND1, CRTAC1, NDUFA10, C1QBP, NEDD8, ALDH3A2, RPS14, CASKIN1, CKM, PRPH, VAPA, DTNA, COMT, IGFBP2, SNAP91, GRB2, TMSB4X, PRG4, AGT, VCL, SPTB, CKMT2, PNPO, SPINK2, RPS7, QSOX1, MTCL3, STMN2, NDUFA12, TMEM33, RNMT, RTN1, CDC42EP4, ARHGEF33, DCTN1, KHSRP, PHYHIPL, NDUFV1, HSPE1, KPNB1, DBNL, SEPTIN10, PGAM1, SMG8, VIM, PGM2L1, FABP1, GLRX3, MST1, VAMP2, DPP6, APOB, PPM1A, HK1, NSF, RAB6A, MARK2, NME2, TCN2, GRID2, AGK, ALDH6A1, CNTN2, FGL2, CPE, TMEM163, KRT2, PTK7, FN3KRP, PRRT2, STMN1, FAM194C, CCT8, RARRES2, PALM, NDUFB8, NTRK2, RPL9, ENPP5, TGFBI, PGAM2, APOA4, SPP1, ABHD14B, MACF1, RPS18, CNRIP1, ATP2B2, UBE2D3, PCDH10, PYCARD, CFI, SIRPA, DENR, UBA1, PLSCR4, NDUFV2, NT5DC1, CD1E, PROS1, PSME1, PPP2R3A, FASN, NIT2, TRIM2, GCHFR, CLEC3B, TPM1, SH3BGRL3, NPTXR, EPB41L3, GOLM1, BGN, CDK5RAP2, CAMK2D, ACOT13, ATP6V1H, PC, PSMB2, ALDH9A1, TUBB4A, AKR1B1, MLC1, PKM, LRP11, HMGB1, HBB, NRXN2, MT-ND5, SYP, RGN, CAP1, ACLY, IGFALS, CDKN1B, LMAN2, ATL1, ATP2B1, THBS4, PAFAH1B1, SFPQ, ACYP2, COPS3, PGP, PDIA4, H1-10, PPM1F, HSPG2, OGDH, LAMP1, ANXA6, PLOD1, DYNC1H1, PCDH7, VCAM1, GPM6A, VNN1, EPRS1, UCHL1, FKBP3, ATP6V1B2, HSPA4L, OPA3, CPB2, FHOD3, CASQ1, GRIA4, PCYOX1, ACAT1, KLK6, SFN, SEMA6D, CCT3, ARL3, SCRN1, RPL27, SERPINA3, SSB, LANCL1, SAFB, LBP, SYNJ1, MPO, CDC42BPB, TNFRSF6B, SUGT1, PVALB, ALDH1L1, PHB2, SPARCL1, DDX3X, SH3GL1, NUCLEOLIN, BLMH, NPM1, CA8, AP3M2, HIBADH, ITIH1, CAPN1, EPB42, TPP1, ACAA2, SPOCK2, ELOB, SCAMP3, ARHGAP1, MAPRE2, CFL2, KRT86, NDUFC2, VDAC3, GPD2, LAMA2, PPP2CB, MTX2, EFHD2, ACOT7, RAB7A, CRYZ, NDUFA9, TF, GAPDH, TPI1, AHCYL1, DMTN, PI16, EPB41L2, PSD3, GRPEL1, GLO1, PTGES3, SNCA, SEMA3F, CTSG, ACTA1, ANK2, FN1, COXFA4, ADGRL1, SLC4A10, GSTZ1, BCKDHB, CD14, VCAN, COLEC12, SLC4A4, GRM4, MAP4, PSMF1, ATOX1, ATP5F1C, C3, ATP5PB, KIF21A, NELL2, CD5L, PSMD2, GLDN, PLA2G7, NONO, PSMB4, PUDP, EFNB2, TNN, PITPNM2, NAP1L1, LASP1, GLUL, HSPA9, AGRN, NFASC, PGM3, TUBB, MT-ATP6, CTBP1, MCTS1, SYNPR, ANXA11, AMPH, SEMA4B, S100B, CD47, NRCAM, RETN, ARPC3, CRYM, CTNNA2, DNAJC11, ISOC1, RNF123, ALYREF, GBP1, C9, IGBP1, PRNP, MAN2B1, APOO, PSMC4, SEMA4D, PABPC1, HPCAL1, SPON1, F11R, ABHD10, SLC7A10, FXYD6, RAB18, YWHAZ, AUH, RBM8A, FARP1, PRCP, HSPA5, EEA1, LSAMP, ANXA7, BTD, DRAXIN, H2AC4, SPINT2, PTGR2, PCOLCE, CHCHD3, CUL3, RUVBL2, NANS, SNRNP200, PSMD6, GALM, RDX, DNAJC5, FNBP1, OPA1, ANXA3, COPS4, LPL, UBE2N, HSPA8, DYNLRB1, CORO1A, DAO, CAPZA1, IGFBP5, SKIC8, GANAB, GABARAPL2, INPP4A, ATP6V1A, MIMS2, ATP2A2, VDAC1, LRPPRC, ACAD9, EIF4B, BIN1, APBB1, NIPSNAP1, CST3, BTBD17, FBP1, PIGR, GAS6, AMBP, CDH13, NME1, LYN, NAMPT, PSMD5, PTPRK, GPC1, MT-CO1, ACADVL, SNX2, MTSS2, GSN, DNM3, THUMPD1, ENPP2, RBMX, NDUFA2, NPC2, TMEM43, PPIB, CDC42, PPIE, DDX1, CEP76, OLA1, TRMT2A, DYNC1I1, HSPA2, CNTFR, SPTA1, IL1R2, CLSTN3, EEF1A2, FN3K, RPH3A, MINPP1, GLOD4, ACTN1, TCEAL3, PDHX, AHCY, GNAZ, TBCB, CS, HAPLN1, F5, SNX12, CHL1, RBBP4, CAMK2B, SUCLA2, APOC1, ECI1, CP, DCXR, CDH11, GSR, SLC16A1, VPS45, ADAMTS1, GPX3, PSMC3, MICOS13, STOML2, LCNL1, GNPTG, RPL3, SERPINI1, MAP2K2, MCAM, ACSL6, TSLIG3B, DHRS7, FKBP4, AHNAK, FERMT3, GC, SLC25A11, SLC6A1, KIF1A, NUCB1, CCL23, GABRG2, UNC13C, NID1, SNX4, PDE1A, ISOC2, UBE2V2, LRRC4B, SPTBN1, NRN1, CAPS, ITIH4, NDUFB11, CNR1, SRCIN1, VCP, COX5A, API5, EPS8L2, SAA2, PCBP1, DYNC1I2, LAMB1, RAB2A, ATP5ME, VSTM2B, RPN2, PLP1, HNRNPR, NDUFS2, TKT, ME1, CDH6, ARPC4, FH, LIN7A, NDUFB7, AKR1A1, CACNA2D2, NCALD, GRIA2, ERC1, GARS1, GPI, GMPR2, SELENBP1, SCP2, SUSD5, AP3B2, IMPA1, TPM4, ARRB1, SSBP1, PSMB6, DNAH6, LONP1, ANP32A, ABCA9, SH3BGRL2, COX5B, GPLD1, YWHAB, ATP5F1A, ADK, GRN, EEF1A1, IDH2, IGFBP4, ATP6AP2, DCTN2, GPR37L1, SEZ6L, SLC25A4, CST6, SLC1A3, PCP4, CEACAM1, NDUFS3, ATP1B1, CD46, NID2, FAM169A, GMDS, TOM1L2, NUTF2, SUB1, UROD, THBS1, UQCRFS1, LTA4H, PLG, UQCRB, PTGDS, SRRT, HSP90AB1, ARL2, RCN2, PTRHD1, PREPL, NNT, AP3D1, MPZL1, EPHX2, SCRG1, SACM1L, APOC2, PFKM, GMPS, CHCHD6, LIG1, FBN1, ABI2, FLNC, AKAP12, LYZ, ANP32E, RTCA, F13A1, EIF5A, CCT5, NAP1L4, EFCAB3, GNB4, CDC37, MEGF10, SNU13, IVD, ERBB3, PSMB3, NASP, DPYSL3, GNAO1, FGA, NDUFS4, VAT1, LRG1, HACD3, CHGB, PSMA6, AARS1, FKBP1A, DDAH1, PSMC2, GNAI2, FLNA, PCDH8, AKR1E2, PARVA, RO60, MPP2, ATP5PD, CCT4, DDX5, CLU, MFGE8, ADD2, IPO7, CD109, OAF, ECHS1, THBS3, TFG, NPTN, VSNL1, RAB5A, LYNX1, GNPDA1, ALDH7A1, UQCRC2, MTPN, MAPK8, RAP1GAP2, KIF1B, SKP1, IDH3A, MAT2A, CTNNB1, SLC1A2, OTUB1, RPS19, YWHAH, AXL, LGALS3BP, DNAJA2, NDUFB5, TLN2, MYOC, MYH14, OCIAD1, BCS1L, PIP4K2B, METTL26, PPP1R7, CA1, NDUFA11, EXTL2, CLIC1, TAGLN, ABAT, SEC24C, ANXA5, COX6A1, PRDX6, PTPRF, RIDA, PTMS, KIAA0319L, HMGCL, WDR37, RAB21, MYH4, PTPRZ1, ARPC5, ILF3, SLC12A2, PLXNB1, SF3B1, CNN3, SAE1, SHISA7, FSTL1, ATP2A1, PPT1, SEPTIN11, DLG4, MYH10, HYI, GET3, GNPDA2, CYRIB, PYGM, PHPT1, PARK7, PURB, CMPK1, RAC1, SLC1A6, IGFBP6, MAP1LC3A, ENOPH1, MDH2, DBT, ANXA1, RBP1, SMS, AGL, TSPAN7, GLS, RAB3A, GPC4, CAPZB, GJA1, PCBP2, DPEP2, NTM, MGLL, RNASE6, PLXDC2, ARL8A, ALAD, DHX9, AFM, LMNB1, CADM2, PAK2, PTPA, FSTL4, PDXP, PAFAH1B3, UBE2V1, ACE, CYB5R3, HOMER3, GPX1, RAN, PCDH1, SEPTIN8, SLITRK1, LSM4, PCLO, USP5, CA4, DBI, BOLA2, CAPZA2, SLC25A42, GSS, MARCKS, PADI2, NDUFS8, MAOB, FUBP1, ATP6V0A1, PDCD6IP, PPIH, EIF3C, EFEMP2, SNRPD3, VWF, RGS7, FGG, RCC1, STAT1, PTPRD, RAP1B, RNASE4, RPIA, CAMKK2, KIF5C, PLEC, PSMA2, HDHD2, TKFC, LETM1, LSM2, U2AF2, ADA, YWHAQ, HNRNPK, SOD1, STIP1, CFD, CHMP4B, KIAA0513, COTL1, VTA1, TTC1, MOBP, LGALS3, PRELP, CNTNAP4, GAD2, TPT1, IQSEC1, MSN, CD248, CD209, TTN, PLTP, BCAP31, ATP1A3, CFHR2, CA2, RANBP1, SYT2, AHCYL2, SEZ6, USO1, SLC25A5, XPNPEP1, PDCD6, PLPBP, EEF1B2, CPPED1, SCPEP1, CRABP2, ATP5F1B, SOD3, XDH, CALM1, FBXO2, RPS6KC1, SYNGR3, HNRNPAB, FBLN2, SNAP25, DAG1, HS6ST3, SERPINE1, ESD, TOMM40, LDHB, BCAN, DDB1, ENO3, ARHGAP26, GLUD1, SYNCRIP, CLASP2, APOC3, MYO18A, CEND1, RPS16, DTD1, F10, GNB1, LTF, DHRS4, SELENOP, ATP8A1, DMXL2, PLIN3, JAML, MYG1, EPDR1, CYC1, UBQLN2, BPGM, SEC23A, PTPN11, PITPNB, PGLYRP2, CADPS2, GK, SLC25A12, PGM2, PI4KA, OGDHL, BSN, ALDOC, ATIC, CASK, RPL10A, EEF2, SCRN2, TGFBR3, WDR1, GDPD2, KRAS, ALDOA, NUDC, FGB, PPP2R5E, RPL6, AQP4, TUBB3, PSMB1, GPR37, DBN1, RAB4A, CNTN1, ART3, OXCT1, ORM1, RACK1, CAMP, UQCRH, EIF2S2, CNTN4, PPME1, PRDX1, PFKP, CBR3, EIF4H, PYGB, FLRT2, SACS, MECP2, COL3A1, RRAS2, TXNDC17, CDH2, DDT, FABP5, CBLN4, SPTAN1, RTN4, PLCB1, PSMC5, PRDX3, SH3GLB2, DNAJC6, VPS29, MTCH2, C4B, SFXN1, GABRA5, H2BC21, RAB3D, NADK2, LAMC1, NAE1, PDXK, CLIC6, CRKL, STIM1, FTL, IDH3B, TNC, H1-5, UBE2I, RAB1B, IMMT, NXN, PLXDC1, PDHA1, ACO1, BSG, PSMA3, SCCPDH, GSTK1, TARS1, HNRNPA3, GAP43, LCN2, MPI, GM2A, AAMDC, UBAC1, LCP1, SLC6A17, IDH1, CLTC, TMEM132C, CTSD, PPP5C, C1QB, C1S, SCN2A, SPATA31H1, S100A11, TUBA8, PPM1H, FST, SLC25A6, NAPB, SEC22B, HPCAL4, JAM2, RPL13, GSTA4, GGT5, NRXN3, TNR, CTSZ, PCNP, LY6H, PRKCG, ATP1B3, CHN2, KRT10, FAT2, GNA11, HPRT1, CDH3, CDH15, DARS1, ITIH3, NAXE, TIPRL, CPLX1, CKB, OXR1, FGF12, GUCA2A, PLOD2, C4BPA, CDH5, BCAS1, HNRNPM, ZNF263, MYH9, RAB11B, EFNB1, ITPR1, GCDH, CAMK1D, AEBP1, HSD17B10, NRXN1, STX1B, NDUFV3, LFNG, CMBL, TUBB6, HUWE1, RNASE1, ACP6, RNASET2, PDIA6, MT-CO2, PITPNA, COQ9, ACY1, RUFY3, ALDH4A1, CAMK2A, SYN1, RPS9, USP14, LDAH, LAP3, DCLK1, NDRG3, ENO1, EFEMP1, CANX, KRT9, MTAP, NDUFS6, FABP4, HTRA1, RAB5B, APPL1, DDAH2, PACSIN2, ACTR2, CAT, NQO1, MACROD1, B4GALT1, ALCAM, DNM1, SERPINF1, NDUFA8, AAK1, SET, ATP6V1C1, HNRNPH3, ADD1, ATP2A3, TUFM, SIRT2, PNP, GPRIN3, COL1A1, BMP1, RPS13, PSMB5, CPNE6, RTCB, RAB3C, ARPC2, NIPSNAP2, ICOSLG, GGH, HSDL2, CFL1, MMUT, H2AZ2, IGF2, MPRIP, RPL19, PCMT1, H1-0, C8A, STRAP, GSTT1, WDFY1, EML2, DKK3, GNB5, HNRNPA0, PSAP, HNRNPA1L2, MAP2, CTSS, ATP5MG, AP2S1, PROC, MPP3, SRGAP1, GFAP, APEH, CPT2, TUBB2A, ALDH1A2, ICAM5, MIF, SNRPF, PITHD1, FLNB, CADM4, PSIP1, FIS1, GDAP1L1, LANCL2, RALA, CAB39L, APOH, DNER, CD59, RPL12, COL6A1, ATP6V1D, NDUFA13, GNA13, GNAI1, TTC19, G6PD, KYAT1, NOTCH3, CCT7, ATP2B3, RPL4, GOT1, ANK1, NDUFB6, KRT72, PGLS, SNRPN, SULT1A1, RGMA, ECH1, PGK1, CBX3, ALDH2, PFDN2, LMAN1, PLD3, ADD3, SERPIND1, TXN, PLOD3, IGFBP7, DLG2, CLIC4, ANXA2, SEMA4C, MAN2A2, CAPN2, ALB, EIF4A2, ACADL, TUBA4A, HAPLN2, CDS2, OLFM1, ARHGDIA, PHB1, AP1M1, TPM3, FETUB, CCL24, PPP1CC, ST13, PFKL, RPS4X, AHSG, CADM3, NDRG4, INA, A1BG, HNRNPDL, SEPTIN4, ROGDI, JAM3, HAGH, PRDX2, DLST, COX6B1, MBP, PFAS, HABP2, ANGPT4, PTPRG, CAPNS1, CTSC, CALB1, ACTN2, TAGLN3, VPS35, HSPB1, TAGLN2, PHGDH, APCS, ENDOD1, ACSS1, PCDHGC3, HNRNPL, TPD52, PSAT1, GNS, VPS53, RAB1A, BHMT, F2, FKBP2, KCNAB2, SEC31A, ILF2, HYAL1, OSTF1, UBA3, LRRC57, HNRNPC, ACYP1, RNPEP, PDE1C, RBP4, CNTNAP2, FERMT2, BUB3, GOT2, MYL6B, MAP1B, LUC7L, ASL, SLC25A22, SNRPD1, PRKCSH, PUF60, GDI1, KNG1, GSTO1, TMEM132A, AFG3L2, CD44, HSPH1, APLP1, NUDT5, RSU1, ELOC, PLXNB2, CALR, RAB10, GRID2IP, HEG1, NEO1, MAN2A1, NEBL, ACTB, SLC2A3, SPARC, TIMP2, HNRNPA2B1, UBXN4, DPP3, GYG1, MAP6, GDI2, CRABP1, CISD1, RPL5, CSNK2B, NEFH, NIPSNAP3A, SEZ6L2, SERPINB1, FAM3C, CADM1, ALDH5A1, ADPRS, ARPC5L, CSE1L, PSMD1, PSMB7, HADH, GDA, TBC1D24, ENPP6, NIF3L1, GABRB2, GCSH, CA3, TMPO, PLAA, PKLR, TTR, INPP1, EHD1, SAMM50, RPLP2, CNP, NCS1, ADIPOQ, L1CAM, PTPRS, WFIKKN2, RPL7, TST, KIT, APOA1, MTX1, BCAM, VAPB, OPCML, C2, SUMO2, PAICS, ACP1, CCT2, LGI1, CAPG, OSBPL1A, SGIP1, ISLR, HSPA13, ACSS2, ACHE, HERC1, EPHA7, ATP1A1, A2M, HNRNPU, RELN, REEP5, VGF, EIF1AX, STXBP1, EPHA4, PPFIA2, MRC2, UBC, PPA1, SEMA7A, ACO2, SH3BGRL, TBCA, CBLN3, B4GAT1, WIPI2, SPINT1, ACTN4, CBLN1, MTHFD1, SH3GL2, LGMN, PSMD3, RPGRIP1, MXRA8, MDH1, FABP7, SORD, MMP19, VPS26A, ADSL, PPP3R1, PSMA4, PPM1B, PSMA1, NCAM2, HINT3, HNRNPD, ATP5MK, OGN, IDH3G, ANXA4, SLC12A5, SPP2, BLVRA, IGSF8, AP2B1, HEPACAM, PFN1, PPIA, GNB2, PPM1G, NDUFS7, FGL1, UBE2O, PECAM1, SLC7A14, NAPA, SERPINA5, BDH1, CORO1C, SUMF2, CKAP5, CNPY2, GMFB, RPS20, RPLP0, PXDN, SLC3A2, ACAT2, MTCH1, PSPC1, SERPINF2, APMAP, LMNB2, GAS7, C5, BCKDHA, DSC3, C8G, PIN1, UQCRQ, DYNLL2, RHOT1, GLB1, PSME2, PREP, CUL4B, MYH1, ADSS2, MLEC, PSMA5, TPM2, COPS5, APP, VAMP3, C7, TMOD2, PGM1, PSMD11, P4HB, MACROH2A1, RBM4, COL12A1, NAXD, MYO5A, CDK5, FABP3, UQCR10, SYNGR1, HDGF, COPG1, IDUA, TWF1, MMP3, XIRP1, C1QC, PAFAH1B2, VPS50, FBLN5, SYN2, CXCL10, YWHAG, VPS26B, GRHPR, ITM2B, NDUFS1, CACNA2D1, AK1, C1QTNF5, STX12, MMRN2, ETHE1
